Paper: PMC3799430
Gene lists read by software from the paper's tables and supplementary files (Rummagene). Names were converted to human gene symbols, whatever the organism studied; row order is not kept.

Column: gkt656.nxml--Co-citation
Caption: **Table 2**  Summary information of association modules and their validation resultsBLNKDDB2PLXNB1EGFRCDKN2AAPEX1MGMTTP53NF1CD40
Genes (10): CD40, CDKN2A, NF1, PLXNB1, MGMT, BLNK, EGFR, TP53, DDB2, APEX1

Column: gkt656.nxml--Proneural; gkt656.nxml--G-CIMP
Caption: **Table 2**  Summary information of association modules and their validation resultsBLNKDDB2PLXNB1EGFRCDKN2AAPEX1MGMTTP53NF1CD40
Genes (6): RBP1, CD40, ZMYND10, GSTM1, TP53, FES
